Paper: PMC9886283 (part 25 of 238)
Gene lists read by software from the paper's tables and supplementary files (Rummagene). Names were converted to human gene symbols, whatever the organism studied; row order is not kept.

Column: Table1.XLSX-target_module_up_symbol-Unnamed_200
Caption: Click here for additional data file
Genes (2460): AADAC AARS1 AARSD1 AATF ABCA1 ABCA3 ABCC10 ABCC3 ABCC5 ABCF3 ABHD4 ABHD6 ABR ACAA1 ACACA ACADL ACADM ACAN ACE ACKR4 ACO1 ACOT11 ACP3 ACP5 ACSL1 ACSL3 ACTA2 ACTB ACTN3 ACTR1A ACTR6 ACVRL1 ACYP1 ADAM10 ADAM11 ADAM30 ADAMDEC1 ADAMTS6 ADAMTSL2 ADCY3 ADCY6 ADGRA3 ADGRE5 ADGRG1 ADGRL3 ADM ADO ADORA3 ADRB1 ADSL ADTRP AFG3L2 AGL AGO2 AGPAT1 AGR2 AHCTF1 AHCY AHSA1 AIMP2 AIRIM AJAP1 AK1 AK5 AKAP12 AKAP5 AKAP7 AKAP8L AKR1B1 AKT1 ALAD ALAS1 ALDH1B1 ALDH3A1 ALDH5A1 ALDOC ALG6 ALG8 ALKBH1 ALOX5 ALOXE3 ALPK3 AMD1 AMDHD2 AMOT AMPD3 ANAPC13 ANAPC15 ANAPC5 ANGPT2 ANGPTL2 ANKHD1 ANKRA2 ANKRD11 ANKRD12 ANKRD17 ANKRD46 ANKS1A ANOS1 ANP32B ANP32E ANXA7 ANXA9 AP3B2 APC APOE APOO APPBP2 APRT AQP7 ARF3 ARF4 ARF6 ARFGEF1 ARFIP1 ARHGAP19 ARHGAP44 ARHGEF15 ARHGEF2 ARHGEF28 ARHGEF7 ARHGEF9 ARID3B ARID5B ARK2N ARL4C ARL6IP4 ARL6IP5 ARMCX4 ARMH3 ARPC2 ARPC5 ARPC5L ART4 ASAH1 ASAP1 ASAP3 ASCC2 ASCL1 ASF1B ASIC2 ASIC3 ASPH ASPM ASXL1 ATF3 ATF6 ATG14 ATG2A ATG4A ATG7 ATG9A ATOSB ATP10A ATP13A1 ATP13A2 ATP13A3 ATP1A1 ATP1A2 ATP1B1 ATP1B2 ATP2A3 ATP2B2 ATP2B3 ATP2C2 ATP5F1A ATP5F1E ATP5MC2 ATP5MG ATP5PD ATP5PO ATP6AP1 ATP6AP2 ATP6V0E1 ATP6V1A ATP6V1B2 ATP6V1C1 ATP6V1D ATP6V1E1 ATP6V1H ATR ATRN ATRNL1 AUH AURKB AVPR1A AZI2 B3GAT1 BACE1 BACE2 BACH1 BAG1 BAG5 BAX BAZ1B BAZ2B BBIP1 BBS4 BBS9 BCAP31 BCAR3 BCAS2 BCL11B BCL7B BCL7C BDH1 BDH2 BEX4 BHLHE40 BIK BIRC3 BIRC5 BLMH BLTP2 BLVRA BMAL1 BMI1 BMP2 BMP5 BNC1 BNC2 BNIP3 BNIP3L BRAP BRCA1 BRSK2 BSDC1 BSN BTN2A1 BTN3A2 BUB1 BUB1B C10orf95 C12orf43 C19orf53 C1GALT1C1 C1QTNF1 C1R C1orf159 C1orf35 C2CD2 C2CD3 C2CD5 C2orf68 C2orf72 C3AR1 C3orf18 C5 C5AR1 C5orf15 C9orf78 CA12 CA4 CA6 CA9 CAAP1 CACNA1D CACNA1I CACNB4 CACNG2 CACNG4 CACYBP CADM1 CALD1 CALML5 CALU CAMK1G CAMK2B CAMKV CAPG CAPN1 CAPN7 CARF CARMIL1 CASC3 CASP1 CASP10 CASP5 CASP9 CAT CBFA2T2 CBFB CBLB CBR3 CBX7 CBX8 CC2D1A CCDC121 CCDC177 CCDC181 CCDC47 CCDC59 CCDC81 CCKBR CCL11 CCL2 CCNB1 CCNB2 CCND1 CCND3 CCNF CCNG1 CCNG2 CCNL2 CCNO CCPG1 CCR4 CCSER2 CCT6A CCT7 CD14 CD151 CD164 CD209 CD247 CD28 CD300A CD302 CD33 CD3E CD47 CD59 CD74 CD82 CD93 CD99 CDA CDADC1 CDC123 CDC14A CDC14B CDC25B CDC34 CDC42BPB CDC45 CDCA4 CDCA8 CDH13 CDH18 CDH2 CDHR1 CDK1 CDK10 CDK19 CDK3 CDK7 CDKL1 CDKL3 CDKN1B CDKN2A CDKN2D CDKN3 CEBPG CELF1 CELF3 CELSR2 CENPA CENPF CENPN CENPQ CENPT CEP104 CEP162 CEP164 CEP170B CEP192 CEP55 CEP63 CEP70 CEP72 CEPT1 CERK CES1 CFAP410 CFD CFI CHCHD2 CHEK1 CHEK2 CHFR CHGA CHM CHMP1B CHN1 CHP1 CHPT1 CHRDL1 CHST1 CHST15 CHST3 CIAO3 CIB1 CIDEA CIITA CINP CIRSR CKAP5 CKS1B CLCN6 CLDN1 CLDN3 CLINT1 CLIP1 CLIP3 CLK2 CLK3 CLK4 CLN6 CLN8 CLTCL1 CLU CMA1 CNDP2 CNIH1 CNKSR1 CNNM2 CNOT4 CNOT7 CNOT9 CNPY3 CNTN2 COA1 COBLL1 COG4 COIL COL13A1 COL17A1 COL1A1 COL21A1 COL5A3 COL8A2 COLEC12 COLGALT2 COLQ COMMD4 COPB2 COPS6 COPS8 COPZ1 COPZ2 COQ10B COQ8A CORO1B CORO1C COX15 COXFA4L2 CPA4 CPQ CPSF4 CPSF6 CPSF7 CPVL CREB1 CREB3L1 CRELD2 CREM CRIP1 CRTAM CRTAP CRYAB CRYZL1 CSDC2 CSE1L CSF3 CSGALNACT1 CSGALNACT2 CSNK1G1 CSRNP2 CSTA CSTB CSTF1 CSTF2 CSTPP1 CTBS CTC1 CTDSP2 CTNNA1 CTNNA2 CTNNAL1 CTNS CTPS1 CTR9 CTSA CTSB CTSC CTSK CTTN CUL3 CUL7 CUTC CWC25 CWH43 CXCL1 CXCL14 CXCL2 CYB561 CYB5R1 CYBA CYBC1 CYFIP1 CYLD CYP19A1 CYP1B1 CYP27B1 CYP4F11 CYP51A1 CYP7A1 CYP7B1 CYTH1 CYTH2 DAB2 DAP DAXX DBF4 DCAF1 DCAF15 DCAF4 DCHS1 DCLK2 DCLRE1C DCP1A DCPH1 DCPS DCTD DCTN2 DCTN3 DCXR DDHD2 DDIT3 DDIT4 DDR1 DDX23 DDX46 DDX6 DDX60 DEFB1 DENND2B DENND4C DENND5A DENR DEPDC5 DFFB DGKD DGKI DGUOK DHRS12 DHX29 DHX35 DIAPH1 DIDO1 DIMT1 DIPK2B DKK1 DLAT DLD DLG3 DLGAP4 DLGAP5 DMAC2 DMAC2L DMTF1 DNAAF2 DNAH7 DNAI4 DNAJB9 DNAJC1 DNAJC28 DNAJC8 DNAJC9 DNAL4 DNASE1L1 DNMT3A DNTTIP2 DOCK6 DPF1 DPF2 DPF3 DRG1 DROSHA DSG2 DTNB DTX2 DTX4 DTYMK DUSP5 DXO DYNC1H1 DYNC1I2 DYNC1LI2 DYNLL1 DYRK3 E2F2 EAPP EBNA1BP2 EBP ECD ECHDC1 ECHS1 ECI1 ECI2 EDEM1 EED EEF1A1 EEF1AKMT3 EEF1D EFCAB11 EFCAB14 EFHD2 EFNA5 EFNB1 EFR3B EGF EGFL6 EGFR EGLN3 EHBP1 EHBP1L1 EIF2B2 EIF3B EIF3F EIF4A1 EIF4G1 EIF4H EIF5 EIPR1 ELAVL1 ELAVL3 ELK1 ELOA ELOC ELP4 EMC3 EMC7 EMC9 EML3 EMSY EN1 ENO2 ENOSF1 ENPP4 ENTPD6 ENTPD7 ENTREP1 ENTREP2 EPAS1 EPB41L2 EPHA3 EPHA4 EPHB2 EPHX1 EPN2 EPRS1 ERAL1 ERAP1 ERAP2 ERCC6L ERICH1 ERLIN1 ERMP1 ERN1 ERO1A ERO1B ERP44 ESRP2 ESYT1 ETFB ETV3 ETV5 ETV6 ETV7 EXD2 EXOSC9 FABP6 FADD FADS2 FADS3 FAHD2A FAIM2 FAM107A FAM111A FAM114A1 FAM163A FAM193B FAM20B FAM216A FAM222B FAM8A1 FANCA FANCG FANCI FAP FARP1 FAS FASTKD1 FAT1 FAU FBL FBXL18 FBXL7 FBXO11 FBXO28 FBXO34 FBXO41 FCER1G FCRL2 FDPS FDX1 FECH FERMT2 FERRY3 FEZF2 FFAR3 FGF12 FGF2 FGF5 FGFR2 FGFR3 FHOD1 FICD FIS1 FKBP10 FKBP14 FKBP5 FKRP FLI1 FLNB FLT3LG FLT4 FMOD FMR1 FNBP4 FNDC3B FOS FOSB FOXD2 FOXE1 FOXF1 FOXJ2 FOXN1 FOXN3 FOXO3 FOXO4 FPGS FPR3 FRMPD4 FSD1 FUBP3 FUS FXYD6 G3BP1 G6PC3 G6PD GAA GAB1 GAB2 GABRA1 GABRA3 GABRB1 GABRD GABRG2 GABRG3 GAD2 GADD45A GAL3ST4 GALNT1 GALNT11 GALNT3 GAPVD1 GAR1 GARRE1 GART GAS2L1 GAS7 GASK1B GATA2 GATA3 GATA6 GATAD1 GBP2 GDAP1L1 GDF11 GDI2 GDPD5 GEMIN2 GEMIN4 GEMIN6 GFAP GFOD1 GFUS GGCT GGH GID4 GIMAP5 GIMAP6 GINS3 GIPC1 GJC1 GJC2 GLI2 GLMN GLT8D2 GMDS GMIP GNA12 GNA15 GNAI1 GNAI2 GNAO1 GNB5 GNG12 GNG13 GNG3 GNG5 GNL3 GNPTAB GNRH1 GOLGA5 GOLGA7 GOLGA8A GOLGB1 GOLT1B GON4L GOT1 GPC1 GPD1L GPER1 GPN1 GPN2 GPN3 GPR135 GPR137B GPR162 GPR176 GPR63 GPR87 GPRASP1 GRB10 GREB1L GRHPR GRIN2C GRK5 GRM5 GRPEL1 GRSF1 GSTA3 GTF2B GTF2H1 GTF2H5 GTF3C3 GTPBP8 GUCY1A1 GYG1 GYPC GZMM H2AC13 H2AC25 H2AJ H2BC12 H2BC21 HABP4 HAL HARS1 HAUS4 HAX1 HBB HBP1 HDAC1 HDAC2 HDAC6 HEBP2 HEMK2 HERC1 HERC4 HERC6 HES1 HES2 HFE HIF1AN HIGD1B HILPDA HIP1R HIPK2 HIPK3 HIRA HIVEP2 HK1 HLA-A HLA-C HLA-DOB HLA-DQA1 HLA-DRA HLX HMCES HMGN2 HMOX1 HNRNPA1 HNRNPA2B1 HNRNPD HNRNPF HNRNPM HNRNPR HNRNPU HNRNPUL1 HOMER1 HOXA3 HOXA6 HOXC13 HOXC6 HPN HPRT1 HPS1 HPS4 HPSE HRAS HRK HS1BP3 HS3ST1 HSD11B1 HSD17B11 HSD17B3 HSD17B6 HSDL2 HSF2 HSF4 HSP90B1 HSPA14 HSPA4 HSPA4L HSPA6 HSPB3 HSPD1 HTN3 HTR1E HTRA1 HUS1 HYAL1 HYAL2 HYOU1 IARS1 IARS2 IBTK ICAM5 ICMT ICOSLG IDE IDH3B IDI1 IER3 IFIT2 IFIT3 IFNGR2 IFRD1 IFT140 IFT27 IFT38 IFT70A IGF2R IGFBP4 IGFBP5 IGHMBP2 IGSF9B IKBKE IKZF1 IKZF2 IL17RA IL17RC IL18RAP IL1B IL1RN IL20RA IL23A IL4R IL6R IL6ST ILF2 ILF3 ILK IMPA2 IMPDH2 ING1 INHBA INKA2 INPP4B INSIG1 INSIG2 INSR INTS13 INTS14 INTS15 INTS3 INTS5 IQCE IQSEC2 IQSEC3 IRAG2 IRF2 IRS2 IRX4 ISG20 IST1 ISYNA1 ITGA1 ITGA4 ITGA7 ITGAE ITGB1BP1 ITGB2 ITGB6 ITIH3 ITPK1 ITPKA ITPR2 JADE1 JADE3 JAKMIP2 JAM2 JCHAIN JHY JMJD6 JOSD1 JPT1 JUN KALRN KANK2 KANSL2 KATNBL1 KCNAB2 KCNC1 KCND2 KCNIP2 KCNJ10 KCNJ3 KCNJ9 KCNK1 KCNK10 KCNK12 KCNMB4 KCNN1 KCNN4 KCTD12 KCTD15 KCTD17 KCTD5 KDM3A KDM5A KDM5B KDM6A KHDC4 KHDRBS1 KHDRBS2 KHSRP KIAA0319 KIAA0319L KIAA0753 KIAA1549L KIDINS220 KIF14 KIF17 KIF1A KIF1C KIF2C KIF4A KIRREL1 KIT KITLG KLF4 KLF7 KLHDC3 KLHL2 KLHL21 KLHL24 KLHL3 KLHL36 KLHL9 KLK1 KNL1 KNOP1 KPNA6 KPNB1 KREMEN2 KRI1 KRT32 KRT5 KRT9 KYNU LAD1 LAIR1 LAMC1 LAMC3 LAMTOR2 LANCL1 LAPTM4B LARP6 LASP1 LATS1 LAX1 LBR LCMT2 LCN2 LDAF1 LDB3 LEPR LGALS8 LGALS9 LHCGR LHFPL2 LHX2 LIF LIG1 LIMD1 LIMK2 LIMS2 LIPA LLGL1 LMNB2 LMO1 LPAR2 LPIN1 LRIG2 LRP2BP LRPAP1 LRRC20 LRRC8B LRRFIP2 LRRK1 LSM2 LSM3 LSM4 LSM7 LSP1 LSS LTA4H LTF LUC7L2 LY6G6C LY75 LY96 LYN LYRM4 LZTS1 M6PR MACF1 MACROH2A2 MAD2L1 MAEA MAFG MAGEF1 MAGOH MAGT1 MAK MAK16 MAL MALT1 MAN2A1 MAN2B1 MAN2C1 MANBA MAP1LC3B MAP1S MAP2 MAP2K5 MAP3K12 MAP3K13 MAP3K5 MAP3K7 MAP3K7CL MAP3K9 MAP4K5 MAP7 MAP9 MAPK14 MAPK7 MAPRE2 MAPRE3 MAPT MARCKS MARCO MARK2 MAST1 MAST2 MAT2A MAU2 MBNL1 MBNL2 MBTD1 MBTPS1 MCF2 MCFD2 MCL1 MCM3 MCOLN1 MDH2 MDK ME2 MEAK7 MED1 MED22 MED23 MEGF6 MEGF9 MGAT2 MGAT3 MGST2 MIA3 MICA MICALL1 MICALL2 MID2 MIER2 MINDY1 MINK1 MKNK1 MKS1 MLC1 MLF1 MLH1 MLLT11 MLX MLXIP MMP2 MMP27 MMP9 MMRN2 MNAT1 MOB1A MOCOS MOCS1 MOK MON1B MORC3 MORF4L2 MPG MPHOSPH9 MPI MPST MPZL1 MPZL2 MRFAP1L1 MROH7 MRPL17 MRPL20 MRPL22 MRPL23 MRPL33 MRPL35 MRPL46 MRPS11 MRPS2 MRPS33 MRPS35 MRTO4 MSANTD2 MSH2 MSR1 MSRB2 MST1 MTA2 MTAP MTCH2 MTERF3 MTF2 MTG1 MTHFD2 MTM1 MUL1 MUS81 MVB12B MVP MXD4 MXRA7 MYBL1 MYBPC3 MYCBP MYCBP2 MYCL MYCT1 MYD88 MYH14 MYL12A MYLK MYO1B MYO5A MYO6 N4BP2L2 N4BP3 NAA10 NABP1 NAGLU NALF2 NAP1L1 NAPG NARS1 NAT1 NAV3 NAXD NCAM1 NCAN NCAPD2 NCAPG NCAPG2 NCF2 NCK2 NCOA3 NCR3 NDC1 NDOR1 NDUFAF1 NDUFAF4 NDUFB2 NDUFB3 NDUFB5 NDUFS1 NDUFS2 NDUFS4 NECAB2 NECAB3 NECTIN3 NEIL3 NEK1 NELFB NENF NEO1 NEU1 NEURL1 NEUROD6 NF1 NF2 NFATC3 NFATC4 NFE2L1 NFIL3 NFIX NFKB2 NFKBIA NFKBIB NFKBIE NFYA NGDN NHERF2 NIN NIP7 NIPAL3 NIPSNAP3B NIT2 NKAIN1 NKIRAS2 NKX2-2 NLE1 NLRP2 NMD3 NME4 NME6 NMI NMRK1 NNT NOAZFP NOC2L NOD1 NOL3 NOLC1 NOP14 NOS3 NOTCH4 NOVA1 NOVA2 NPAT NPC2 NPEPPS NPIPA1 NPLOC4 NPM1 NPM3 NPR1 NPR3 NPTXR NQO2 NR1D2 NR1H2 NR2F2 NR4A2 NRG1 NRIP1 NRL NRP1 NRP2 NRXN1 NSD1 NSD2 NSD3 NSDHL NSG1 NSL1 NSMCE4A NSMF NSUN3 NSUN5 NT5DC3 NT5M NUCB2 NUDT13 NUP153 NUP210 NUP42 NUP43 NUP58 NUP62 NUP88 NUPR1 NVL NXPH3 NXPH4 OCRL ODR4 OGA OGDHL OGT OLA1 OLAH OLFML1 OPRL1 OR12D2 OR12D3 ORC2 ORC6 ORM1 OSBP OSBP2 OSBPL2 OSBPL8 OSER1 OSGIN1 OXTR P2RX1 P2RX4 P2RX7 P3H4 PACC1 PACS1 PACS2 PACSIN3 PAFAH2 PAICS PAK1 PAK3 PAK4 PALLD PALM PALS1 PANK2 PAPOLA PAPPA PARD6A PARVA PATZ1 PBK PBX3 PBXIP1 PCBD1 PCCB PCDH12 PCDH17 PCDH7 PCDHGC3 PCGF1 PCGF3 PCM1 PCYOX1 PDCD2 PDCD4 PDE1B PDE1C PDE2A PDE4A PDE5A PDE6B PDE7B PDE8A PDGFB PDHB PDIA5 PDK1 PDS5B PDXDC1 PDXK PDYN PDZD7 PEBP1 PECR PER1 PEX11B PEX13 PEX2 PEX5L PFKFB1 PFKL PFKP PGF PGLYRP4 PGM1 PGPEP1 PHACTR2 PHB1 PHC3 PHF2 PHGDH PHLPP2 PHTF1 PHTF2 PHYHIP PI4K2A PI4KA PIAS1 PIAS4 PIDD1 PIGG PIGK PIGT PIK3C3 PIK3CA PIKFYVE PIM1 PIP4K2B PIP5K1A PIR PITRM1 PKD2 PKN1 PLA2G15 PLA2G3 PLA2G4A PLA2G6 PLA2R1 PLAC8 PLAU PLBD1 PLCB3 PLCB4 PLCG1 PLD1 PLEKHB2 PLEKHF1 PLEKHG6 PLEKHJ1 PLEKHM2 PLEKHO1 PLK1 PLK4 PLLP PLOD3 PLS1 PLSCR3 PLVAP PLXNA2 PLXNB3 PLXND1 PMF1 PNKP PNP PNPLA2 PNPO POFUT1 POFUT2 POLE2 POLG POLR2A POLR2D POLR2F POLR3C POLR3E POP1 POU2F1 POU6F1 PPARA PPARG PPCDC PPFIA2 PPFIBP1 PPIC PPIE PPIH PPM1D PPM1G PPOX PPP1CA PPP1CB PPP1CC PPP1R10 PPP1R11 PPP1R12A PPP1R13B PPP1R15A PPP1R2 PPP1R37 PPP1R8 PPP1R9A PPP2R1A PPP2R2A PPP2R3B PPP2R3C PPP2R5B PPP3CB PPP4R2 PPP5C PPT1 PRC1 PRDM1 PRDM2 PRDX1 PRDX3 PRDX4 PRELID3B PRELP PRKAG1 PRKAG2 PRKAR1B PRKCD PRKCI PRKCQ PRKCZ PRKD2 PRKN PRKX PRMT2 PRMT5 PRODH PROZ PRP4K PRPF39 PRPF4 PRPS1 PRPS2 PRRC1 PRRC2A PRRX1 PRRX2 PRSS16 PRSS8 PRUNE1 PSAP PSMA3 PSMC2 PSMC3 PSMD10 PSMD12 PSMD3 PSME2 PSME4 PSMG1 PSMG2 PTBP3 PTCH2 PTGES PTGIR PTK2 PTK2B PTK7 PTMA PTP4A2 PTP4A3 PTPA PTPN1 PTPN12 PTPN14 PTPN21 PTPRB PTPRC PTPRE PTPRO PTS PYCARD PYCR1 QPCT R3HCC1 R3HDM2 R3HDM4 RAB11B RAB11FIP2 RAB11FIP5 RAB1B RAB26 RAB27A RAB31 RAB33B RAB36 RAB3A RAB4B RAB5C RAB6B RAB8B RABEP1 RABIF RAC1 RAC3 RACGAP1 RAD51 RAD51AP1 RAD52 RAE1 RALA RALGPS1 RALGPS2 RALY RAMP2 RAMP3 RANBP10 RANBP17 RANBP2 RAP1GAP RAPGEF4 RASA4 RASIP1 RASL11B RASSF2 RB1CC1 RBBP4 RBBP5 RBKS RBM14 RBM15 RBM22 RBM25 RBM6 RBM8A RBPJ RCBTB2 RCC1L RCN1 RCN2 REC8 REEP4 RELB RERGL REV3L REXO4 RFK RFNG RFPL2 RFX2 RFX3 RGS11 RGS12 RGS16 RGS5 RGS6 RHBDF1 RHBDF2 RHOA RIBC2 RIC3 RIOK2 RIOK3 RIPK1 RIT2 RITA1 RLIG1 RMC1 RMDN1 RMND5B RNASE6 RNASEH1 RNASEH2A RNASEL RNF10 RNF11 RNF111 RNF128 RNF141 RNF167 RNF19B RNF208 RNF24 RNF4 RNF44 RNF5 RNFT2 RNMT ROBO3 ROCK2 ROM1 RORC RPA1 RPA3 RPAP1 RPAP3 RPH3A RPL12 RPL17 RPL23A RPL35 RPL35A RPL36AL RPL4 RPL41 RPLP1 RPP14 RPP30 RPP38 RPS12 RPS15A RPS19 RPS2 RPS21 RPS23 RPS27 RPS27L RPS29 RPS3 RPS3A RPS4X RPS5 RPS6KA1 RPS9 RPUSD2 RRAGB RRAS RRBP1 RRM2 RRP8 RSAD2 RSRP1 RSU1 RTCA RTF1 RTL8A RTP4 RUFY1 RUNX2 RUSC1 RUVBL1 RUVBL2 RWDD1 RWDD2A RXYLT1 S100A2 S100A5 S1PR5 SAE1 SAMD14 SAMD4B SAP130 SATB1 SBSPON SCAF8 SCAMP2 SCAMP3 SCAND1 SCAP SCARA3 SCLY SCN2B SCN3B SCN8A SCNN1D SCP2 SCRN1 SCRN3 SCYL2 SDAD1 SDHB SEC11A SEC13 SEC14L1 SEC22A SEC31A SEC61A1 SEC61A2 SEC61B SECTM1 SELL SEMA6B SEPHS1 SERPINB13 SERPINE1 SERTAD3 SET SETD3 SETD4 SETD6 SF3B5 SFN SFPQ SFRP1 SFXN1 SGCB SGPL1 SGSM2 SH2D3A SH3BP2 SH3GL1 SH3GL3 SH3GLB1 SHB SHCBP1 SHFL SHLD2 SHOC2 SHQ1 SIAH2 SIGLEC7 SIGMAR1 SIKE1 SIL1 SIRT3 SIRT7 SIT1 SKIC2 SKIC8 SKP1 SLAMF1 SLAMF8 SLBP SLC11A1 SLC12A6 SLC12A8 SLC17A5 SLC19A2 SLC1A4 SLC1A5 SLC22A5 SLC25A1 SLC25A13 SLC25A16 SLC25A20 SLC25A46 SLC26A2 SLC26A6 SLC27A3 SLC28A3 SLC29A3 SLC2A11 SLC2A4RG SLC2A9 SLC30A9 SLC35C1 SLC35E3 SLC35F6 SLC37A1 SLC37A4 SLC41A3 SLC48A1 SLC52A1 SLC67A1 SLC6A1 SLC6A15 SLC6A16 SLC6A2 SLC6A9 SLC7A1 SLC7A10 SLC7A11 SLC7A8 SLC8A1 SLC9A1 SLC9D1 SLCO1C1 SLCO2A1 SLCO3A1 SLITRK5 SLK SMAD2 SMARCD3 SMC4 SMIM7 SMIM8 SNAP25 SNAP29 SNAP91 SNCA SNCB SNCG SNRK SNRNP70 SNRPC SNRPD1 SNRPD3 SNRPF SNRPN SNTB1 SNUPN SNX10 SNX11 SNX16 SNX6 SOCS2 SOCS3 SOD2 SORBS3 SORD SOS2 SOX3 SOX4 SP100 SP4 SPACA9 SPAG4 SPAG7 SPARC SPATA7 SPATS2L SPDEF SPG7 SPINT1 SPOCK3 SPSB1 SPTAN1 SPTLC2 SPX SRC SRCAP SRGAP3 SRM SRP14 SRP54 SRP72 SRPK3 SRPX SRRM1 SRRT SRSF3 SRSF5 SRSF7 SS18L2 SSB SSBP2 SSBP3 SSH1 SSNA1 SSR1 SSX7 ST3GAL2 ST3GAL5 ST6GALNAC2 ST8SIA1 STAM2 STAMBP STAP2 STAT4 STEAP1 STK10 STK17B STOM STX12 STX2 STX4 STXBP5L SUCO SUGCT SUGP1 SULT4A1 SUMO1 SUMO3 SUOX SUPT16H SUPT6H SUPT7L SURF1 SYDE1 SYK SYMPK SYNC SYNDIG1 SYNE2 SYNGR2 SYNGR3 SZT2 TACC3 TADA3 TAF10 TAF12 TAF1B TAF1C TAF4B TAF5 TAF5L TAF6L TAGLN2 TANC2 TANK TARBP1 TARDBP TARS2 TATDN2 TBC1D17 TBC1D4 TBC1D8B TBKBP1 TBL2 TBR1 TBX1 TBX19 TBX21 TBX5 TBX6 TCEA1 TCEAL2 TCERG1 TCIM TCIRG1 TCP11L1 TCTA TCTN1 TDP1 TDRD7 TECR TEF TELO2 TENM3 TERF2 TERF2IP TERT TESK1 TESK2 TEX264 TF TFAP2A TFB2M TFE3 TFF3 TFPT TGFB3 TGFBR2 TGIF2 TGM2 THAP10 THAP7 THBS3 THOC6 THYN1 TIAL1 TIGAR TIMM17B TIMM50 TIMP4 TIPIN TJAP1 TKFC TLL2 TLN2 TLR5 TLR6 TMBIM6 TMED2 TMED3 TMED9 TMEM115 TMEM126B TMEM135 TMEM140 TMEM14A TMEM158 TMEM161A TMEM164 TMEM184B TMEM184C TMEM185B TMEM208 TMEM230 TMEM254 TMEM40 TMEM41B TMEM50B TMEM59 TMEM8B TMEM97 TMF1 TMOD2 TMPO TMPRSS4 TMUB2 TMX2 TNFAIP1 TNFAIP3 TNFRSF10B TNFRSF12A TNFRSF1B TNFRSF4 TNFSF13 TNK2 TNN TNNI3K TNPO2 TNXB TOE1 TOM1L2 TOMM20 TOMM22 TOMM34 TOP1 TOP2B TOR1B TOX3 TP53BP2 TP53I3 TP73 TPD52L1 TPM1 TPP1 TPRA1 TPRKB TPST2 TRA2A TRAF3 TRAF3IP3 TRAK2 TRAM2 TRANK1 TRAPPC10 TRAPPC11 TRAPPC12 TRAPPC4 TRAPPC6A TREM2 TRHDE TRIAP1 TRIM13 TRIM15 TRIM21 TRIM3 TRIM45 TRIM46 TRIM52 TRIM62 TRIM8 TRIM9 TRIP11 TRIP12 TRMO TRMT13 TRMT2A TRPC4 TRPM1 TRPM3 TRPV2 TSC22D3 TSKS TSKU TSLIG3A TSNAXIP1 TSPAN1 TSPAN12 TSPAN13 TSPAN15 TSPAN8 TTC22 TTC3 TTC39A TTC4 TTF2 TTI2 TTPAL TUBB TUBG2 TUBGCP2 TUBGCP4 TUG1 TUT4 TUT7 TXN TXN2 TXNDC15 TXNL4B TYMP TYRO3 TYROBP U2SURP UAP1 UAP1L1 UBAP1 UBE2A UBE2C UBE2E1 UBE2J1 UBE2K UBE2L3 UBE2M UBE2S UBE3C UBE4A UBFD1 UBL4A UBQLN2 UBR2 UBR7 UBXN4 UBXN6 UBXN7 UCK2 UFD1 UFSP2 UGP2 UGT8 ULK1 ULK2 UNC119 UNC50 UNC93A UNC93B1 URM1 USP1 USP20 USP27X USP3 USP32 USP47 USP49 USP7 UST UTP18 UTP20 UTP25 UVRAG UXT VAMP1 VAMP8 VAPB VAV3 VBP1 VCAM1 VCP VDAC2 VGLL4 VILL VIP VPS13B VPS13C VPS26C VPS35L VWA5A WASF3 WASHC5 WBP11 WDHD1 WDR12 WDR13 WDR18 WDR25 WDR26 WDR3 WDR43 WDR45 WDR46 WDR48 WDR6 WDR7 WDTC1 WFDC1 WFS1 WNT11 WNT5A WNT5B WNT6 WNT7A WRAP73 WSB1 WSB2 WWOX XPO6 XPOT YARS1 YES1 YIF1A YIPF2 YIPF3 YIPF4 YRDC YTHDC1 YTHDF2 YWHAB YY1AP1 ZAP70 ZBED2 ZBTB11 ZBTB25 ZBTB3 ZBTB35 ZBTB39 ZBTB43 ZC3H12A ZC3H13 ZC3H15 ZC3H4 ZC3H7A ZC3H7B ZCCHC4 ZDHHC14 ZDHHC4 ZFAND6 ZFHX2 ZFP69B ZFPM2 ZFR2 ZFTRAF1 ZFYVE26 ZIC1 ZKSCAN3 ZKSCAN4 ZKSCAN5 ZKSCAN7 ZKSCAN8 ZMIZ1 ZMPSTE24 ZMYM1 ZMYM5 ZMYND11 ZNF106 ZNF124 ZNF134 ZNF135 ZNF140 ZNF146 ZNF154 ZNF174 ZNF184 ZNF200 ZNF211 ZNF217 ZNF225 ZNF227 ZNF235 ZNF250 ZNF253 ZNF263 ZNF264 ZNF273 ZNF280D ZNF281 ZNF3 ZNF318 ZNF33B ZNF343 ZNF35 ZNF394 ZNF415 ZNF428 ZNF432 ZNF442 ZNF473 ZNF484 ZNF510 ZNF529 ZNF550 ZNF580 ZNF586 ZNF589 ZNF609 ZNF638 ZNF652 ZNF672 ZNF688 ZNF74 ZNF75D ZNF768 ZNF770 ZNF771 ZNF83 ZSCAN12 ZSCAN32 ZSWIM1 ZSWIM8 ZWILCH
